Paper: PMC12783126
Gene lists read by software from the paper's tables and supplementary files (Rummagene). Names were converted to human gene symbols, whatever the organism studied; row order is not kept.

Column: 41598_2025_Article_30672.nxml-Table_4-Targets
Genes (8): MAPK14, MAPK3, HSP90AA1, ESR1, HSP90AB1, ERBB2, ALB, MMP9
